Paper: PMC3514351
Source: Rummagene, which extracts columns of genes from supplementary tables. Genes are given as human symbols even where the study used another organism, and not in the table's order.

Column: 1746-6148-8-208.nxml--HP-PRRSV_rJXwn06
Caption: Table **2**  Top Ten HGNC named genes with their fold change obtained from the RNAseq dataNamed geneSAA4DPTADRB1SLC2A4MLXIPLTCF15FOXC2PPP1R1BKCNQ4PLXDC1ADORA1
Genes (16): CIDEC, CLEC4G, CYP4B1, DGAT2, IL1R2, LGALS12, PADI4, PLIN1, PPP1R1A, RETN, S100A12, S100A8, S100A9, SAA4, TRARG1, XDH

Column: 1746-6148-8-208.nxml--US_PRRSV_VR-2332
Caption: Table **2**  Top Ten HGNC named genes with their fold change obtained from the RNAseq dataNamed geneSAA4DPTADRB1SLC2A4MLXIPLTCF15FOXC2PPP1R1BKCNQ4PLXDC1ADORA1
Genes (11): ADORA1, ADRB1, DPT, FOXC2, KCNQ4, MLXIPL, PLXDC1, PPP1R1B, SAA4, SLC2A4, TCF15

Column: 1746-6148-8-208-S1.xlsx-HP-PRRSV_vs_Control-Symbol
Caption: Cufflinks to determine if differential expression and changes in transcript abundance were statistically significant [2**1**]  Additional file 1Cuffdiff output of all significant hits for comparison, using the HP-PRRSV rJXwn06 vs. control and the US PRRSV VR-2332 vs. control datasets, to test for differential expression and regulation amongst the two disease states. Gene annotation (symbol) was carried out using a MySQL database matching to the Ensembl Sscrofa9.56 reference genome currently supported by the Integrative Genomics Viewer (Broad Institute). Location (row.names); gene annotation (symbol); entrez gene name; treatment (sample_1, sample_2); status; abundance in FPKM (value_1, value_2); differential expression (log2_fold_change); test statistic (test_stat); p-value (p_value); false discovery rate (FDR)-adjusted p-value of the uncorrected test statistic (q_value); significance status after Benjamini-Hochberg correction for multiple-testing (significant)  Click here for file
Genes (332): ABCA1, ABCD2, ACE2, ACOX2, ACP2, ACTG2, ACVR1C, ADAMTS16, ADAMTSL3, ADAMTSL5, ADGRB2, ADGRE1, ADGRG3, ADGRL1, ADHFE1, ADIG, ADM5, ADORA1, ADRB1, AIF1, AIF1L, AKR1C8, ALAS2, ALDOC, AMBN, ANGPTL1, ANKRD22, ANPEP, APOA1, AQP3, AQP7, ARHGAP26, ASPNAT, ATP6V1B2, ATP8B4, AZGP1, BATF3, C19orf38, C4BPA, C7, CA2, CA3, CAV2, CCL5, CCL8, CCR1, CCR10, CD14, CD244, CD5L, CDO1, CEBPB, CEBPD, CEP55, CFAP46, CFI, CHGA, CHI3L1, CHI3L2, CHIT1, CHODL, CIDEC, CITED1, CKAP2, CKAP4, CLEC2B, CLEC4G, CLEC7A, CLVS2, CNDP2, CNN1, COL15A1, COL1A2, COL21A1, COL5A3, COL6A5, CP, CPE, CPED1, CPXM1, CRABP2, CRACDL, CRYBA4, CRYBB1, CTSS, CTSZ, CXCL10, CXCL9, CYP27A1, CYP2D6, CYP4B1, DCLK3, DCN, DCST1, DGAT2, DMTN, DNAJB11, DNAJB9, DPT, DSTN, DUOX2, EDEM3, EFEMP1, ELL2, EMILIN3, ENTPD1, EOMES, EPHX2, ERN1, ERP29, F13A1, F2RL2, FAAH, FAM111B, FBLN5, FBP2, FEZ1, FGF23, FHL1, FICD, FKBP5, FUT4, GAB4, GALNT16, GDF1, GFAP, GHR, GK, GLDC, GNLY, GOLT1B, GPC1, GPD1, GPRIN3, GPT, GREB1L, GTSE1, GYS2, GZMA, GZMB, GZMK, H1-0, H2AC12, HAVCR2, HCAR1, HK3, HOOK2, HPDL, HSPA13, HSPA5, HSPD1, HSPH1, HYOU1, IDO1, IFI27, IFI44, IFIT2, IFIT3, IFIT5, IFNG, IGF1, IGFBP5, IGSF10, IGSF8, IL18RAP, IL1R2, IL6, IRF7, ITGA11, ITGA7, ITIH5, JCHAIN, KCNQ4, KCNS3, KIF1A, KIF25, KLRD1, KLRK1, KNL1, KRT19, LAG3, LAMB2, LEP, LGALS12, LGALS3, LIPE, LIPG, LIX1, LMAN1, LMOD1, LPL, LRIG3, LRP3, LRRC59, LUM, LYAR, LYZ, MAL, MAL2, MARCO, ME1, METRNL, MFAP5, MLXIPL, MMP12, MPZ, MS4A2, MS4A7, MS4A8, MTARC2, MTURN, MX2, MYL4, MYO1F, MYOC, MYOM1, NAAA, NAGK, NCAPG, NECTIN4, NKG7, NPHS2, NPTX1, NREP, NRG4, NRIP2, OAS1, OASL, OCSTAMP, OLR1, OSTC, P2RY1, PADI4, PALMD, PAQR6, PARPBP, PC, PCSK2, PDE4C, PDE8B, PDIA4, PDZD2, PENK, PERP, PI15, PIM1, PLA2G2D, PLA2G7, PLAU, PLEKHA6, PLIN1, PLPP2, PLXDC1, PON1, POSTN, PPA1, PPP1R1A, PPP1R1B, PPP2R2C, PRDM1, PRDX4, PRF1, PSD2, PSPH, PTGER3, PTX3, RAPGEF5, RBP4, RETN, RETSAT, RXRG, RYR2, S100A12, S100A8, S100A9, SAA4, SCD, SCFD2, SDC1, SDF2L1, SDR16C5, SEC11C, SEC24A, SEC61B, SERINC2, SGCD, SH3PXD2A, SKA1, SLAMF8, SLC11A1, SLC16A10, SLC25A34, SLC2A4, SLC38A12, SLC7A10, SMOC1, SOD2, SPARCL1, SPCS2, SPCS3, SSR1, STEAP4, STOX2, STT3A, STX11, TBXAS1, TENT5C, TFEC, TGM5, THBS4, THRB, TLCD1, TLCD4, TLN2, TMEM26, TMEM38A, TMEM38B, TNFSF13B, TNIP3, TNXB, TOM1L1, TRAM2, TRARG1, TREM2, TXNDC5, UBE2S, UCP3, UNC93A, VNN2, WNT5B, XDH, ZP3

Column: 1746-6148-8-208-S1.xlsx-VR-2332_vs_Control-Symbol
Genes (248): ABCA6, ABCD2, ACE2, ACOX2, ACVR1C, ADAM12, ADAMTS1, ADAMTS16, ADAMTS2, ADAMTS5, ADAMTSL3, ADAMTSL5, ADGRL4, ADHFE1, ADIG, ADORA1, ADRA2B, ADRB1, AK1, AKAP12, AKR1C8, ALAS2, ALDOC, ANGPTL2, ANKS6, ANTXR1, APOA1, APOD, APOL6, AQP7, ASPNAT, ATP9A, AZGP1, CA3, CAMK2N1, CAPN5, CAPN6, CAV1, CAV2, CAVIN1, CAVIN2, CCDC157, CCL14, CD36, CDC50B, CDO1, CHGA, CHRDL1, CIDEC, CITED1, CLDN11, CLDN4, CLEC3B, CLEC4G, CNTN4, COL14A1, COL15A1, COL1A2, COL21A1, COL5A3, COL6A5, CPAMD8, CPED1, CREB5, CYBRD1, CYP27A1, CYP4B1, DCLK3, DCN, DDR2, DGAT2, DMTN, DPT, DRP2, DST, DUOX1, DUOX2, DYNC1I1, EFEMP1, ELOVL7, EMILIN3, EPHX2, F2RL2, FAAH, FAM107A, FBLN5, FBN1, FBXW8, FHL1, FN3K, FOXC2, FURIN, FZD4, GALNT16, GALNT17, GFAP, GHR, GLT8D2, GPC3, GPC4, GPD1, GPT, GPX3, GRIA3, GRIN3A, GSN, GULP1, GYS2, GZMA, GZMB, H2AC8, HCAR1, HMCN2, HSPA12A, HSPG2, IGF1, IGFBP5, IGSF10, IGSF3, INMT, ITGA7, ITIH5, JAG1, JCHAIN, KCNB1, KCNQ4, KLF9, KRT19, LAMB1, LAMB2, LGALS1, LGALS12, LIPE, LMNA, LMOD1, LPL, LRP1B, LRP3, LUM, MAL2, MAMLD1, MARK1, ME1, METTL15, MFAP5, MLXIPL, MMP2, MMP9, MPP2, MPZ, MTARC2, MTURN, MTUS1, MYCT1, MYOC, NCAM1, NELL1, NES, NID1, NREP, NTRK2, OGDHL, OPCML, OPLAH, PALD1, PALMD, PAQR6, PARD6G, PC, PCDHB15, PCOLCE2, PDE2A, PDK4, PGAP4, PHEX, PI15, PI16, PLAC9, PLEKHB1, PLIN1, PLIN4, PLP1, PLPP3, PLXDC1, PON1, POSTN, PPARG, PPP1R1A, PPP1R1B, PRDX1, PREX2, PRICKLE1, PSPH, PTGER3, PTGFR, PTGIS, PTPN14, RASGRF2, RBP4, RETSAT, ROBO4, RXRG, SAA4, SCD, SCUBE1, SDR16C5, SEC14L5, SELENBP1, SEMA3C, SEMA3G, SFRP5, SGCB, SGCD, SH3PXD2A, SHISA4, SHROOM4, SLC25A34, SLC2A4, SLC4A4, SLC6A1, SLC7A10, SLC7A2, SNCAIP, SPATA20, STOX2, SYT2, TBX5, TCF15, TGFB2, THBD, THBS2, THBS4, THRB, TINAGL1, TLN2, TMEM229A, TNS2, TNXB, TRARG1, TSPAN12, TXNIP, UCP3, UNC93A, VEGFD, VGLL3, VWF, WNT5B, ZNF711
